Source: Rummagene, which extracts columns of genes from supplementary tables. Genes are given as human symbols even where the study used another organism, and not in the table's order.

Genes (909): TMEM163 FIGN CUX2 CNIH1 NLGN4X DOCK10 NPAS3 CHRM5 POU3F2 OSBPL3 FGF14 DPYD COL25A1 PRSS51 UST NCALD SDK2 HECTD4 CDKL5 NUF2 EPHA3 SIPA1L2 TRIQK CNTNAP2 NETO1 DPF3 CACNA1C DAB1 CCBE1 PDGFC SYNDIG1 RIMS1 RIMS2 TCF7L2 ZNF521 RNF182 STXBP5L ITGB3BP EEPD1 LRIG1 EPHA5 NEUROD2 GPR85 CENPP PTPRN2 KLF12 GALNT13 NR4A2 MLIP SAMD4A EDIL3 AHI1 PDE4D PRIM2 BICD1 FHIP1A BOC MSRA RASGRP1 PDGFD MT-ND2 ST18 SLC39A11 CHRM3 MCC GRIK2 IQCJ-SCHIP1 UNC5D PGBD5 DCLK2 PRKCB KNL1 LARGE1 TOX3 ELAVL2 GPC5 NOTCH2 KIF14 SNTG1 KIF15 PTPRD PLCB1 ESRRG C10orf90 GLRA2 PLCL2 BCL11B ITSN1 PGAP1 ECT2 PALS2 IL1RAPL2 CDCA7L SAMD3 HCRTR2 DPY19L1 ZNF462 SLC6A1 ZNF804A BRINP1 IVNS1ABP LRRTM3 AGBL1 DOK5 SESN3 ENO4 NDC80 NDFIP1 CSMD1 YAP1 CPE AK5 ADGRL2 BCAN MYO3A CRYM CAMK2D LIPG CREB5 CRACD ZFPM2 CARMIL1 TOP2A PCDH11X CORO2B NRP2 TNR CSRNP3 TTYH1 SYN3 DSCAM ADARB2 PTPRE RYR2 PRKX PTPRZ1 MN1 TIAM2 NRG3 SSBP2 SIPA1L1 EML6 TMTC2 CNTNAP3 TRHDE DACH1 ANLN MACROD2 KIF18B TRIM9 TIMP3 CFTR CSGALNACT1 TMEM132B NYAP2 MTUS2 POU6F2 ZNF423 ST6GAL2 SHISA9 NCAM2 ARAP2 KLHL32 CEP152 SHOC2 AFF3 SCN1A THSD7A PLEKHG1 MAP7 BBX CKAP2 FRMD4A RPS6KA2 ANOS1 CNTNAP5 KCND2 RSPO3 KIF4A NKAIN2 DMD FBXL7 SRRM4 EOMES PDZRN4 TENM4 PCDH15 PALLD COL11A1 TRPM3 DCX TTC28 EPHA7 CDH12 SPOCK3 RERG SORBS2 PLXNA2 TRPS1 PLD5 RIMBP2 ADGRL3 CLMP CXXC4 PDE3A SLC35F3 MT-ATP6 PLCL1 DTNA PLPP3 NPAS2 SASH1 DCC DNAI1 TMEM150C CNR1 MT-ND5 FSTL5 IL1RAPL1 EGFR TRPC5 TAFA2 SP8 ELMO1 C8orf34 ADAMTSL1 KIFC2 SHANK2 NEGR1 CENPE BLM ANKFN1 PARD3B RAB12 CDH20 CTNNA2 TSHZ2 PNCK ALCAM ADAMTSL3 ANK3 RELN KAT6B MT-ND1 CORO1C SPARCL1 SOX4 HUNK TG ACTN2 DLX5 PPFIBP1 PID1 MAN1A1 SH3GL3 RASGEF1B PTN CEP128 KIRREL3 SLC60A2 MT-CO3 CHL1 KCNIP1 AUP1 OPCML ZC3H12B PCSK2 FRAS1 STMN2 GRID1 SEMA3E LDB2 MT-ND3 MMS22L CALN1 REV3L CHN2 ASTN2 TAFA1 PRDM8 NAV3 TENM2 CSMD2 ATP1A2 CSRP2 PRSS12 SLC44A5 FLRT2 PPM1E TCF12 VCAN ST6GALNAC5 RPS21 ATP13A4 SYBU SEMA6D LIN7A NETO2 HS3ST4 MDGA2 ANTXR2 ARHGAP21 DLX6 ATP8A1 AKAP12 CENPF CDH18 FAR2 ATG12 GARNL3 SGCZ SH3D19 GRIN2A CCDC88A NTM CTTNBP2 MAML3 TRIM13 RBFOX1 TNC PLXNA4 SOBP NXPH1 CACNA1E AGAP1 EZH2 CA12 RBFOX3 GRM7 PCDH9 TMEM178A XYLT1 DOCK1 INHBA PRKCA HES1 STARD13 ENTREP2 CBFA2T2 NRP1 VPS13A GFAP GABRG3 FUT9 CDH8 CECR2 OLIG1 CTNNA3 PPP2R2C STAT1 CNTN5 PEX5L SHROOM3 KLHL29 GNG4 PAM RFTN2 TRPC4 COL12A1 CLSPN KSR2 MGAT4C USP3 BACH2 GAS7 ARFGEF3 ST8SIA5 CNTN3 DNAH10 SNAP25 ESCO2 FAT3 RGS6 FRY FOXG1 NTRK2 NALF1 BHLHE22 ERBB4 TMEFF2 NR2F1 DCDC1 NFIA GALNT18 ELMOD1 FGFR3 LRRC4C SEZ6L KCNIP4 ZFHX4 CSMD3 GRM8 ITGA7 MAGI1 ZSWIM6 LRRC7 MRC2 LRRTM4 SLC4A10 PARPBP CDCA7 PTPN2 PAG1 LIMCH1 COL9A2 PTPRG PREX2 PCBP3 NRG1 APP CALB2 GULP1 HS3ST5 RAD51B SPATA6 DENND2A NDST3 RASGRF2 GSG1L RERE RBPJ INTU RBL1 HES6 RORB ZPBP GRIK3 SLC2A13 QKI DIAPH3 KCNN3 XPR1 TMPO SAMD12 ELAVL4 PLAGL1 MELK GABRA2 ASPM SORCS1 LRRC3B NAALADL2 CYYR1 ITPR2 KCNMA1 NCAPG SSBP3 PLCB4 TMEM123 RAD51AP1 PRR16 VAV3 CACNA2D1 DIAPH2 LHFPL3 UBE2E2 GAREM1 CACNA2D3 KCNQ3 NXN MT-CO2 ANKUB1 MARCKS LRFN5 SFMBT2 ELP4 BRCA1 DLL3 CCDC18 FNDC3B MMP16 PHF20L1 CEP85L ABCB5 CENPI ASIP LRFN2 TSHZ3 BTG1 RGS7 CNTLN PCSK5 RALYL KLHL4 ID4 FHIT KHDRBS2 MT-CYB ARPP21 TMEM59L CACNB2 DLGAP2 NIN MSI2 AFF2 ZNF385D MEIS2 ENOX1 GRK3 GXYLT2 ESYT2 GLIS3 KIF11 SNCA BUB1B ADCY2 CDHR3 PRDM16 BICC1 LMO4 GTSE1 TENM3 DOCK4 SLC8A1 HMGB2 ATAD2 HDAC4 FOXP2 LMO7 SH3GL2 FAM13A PLEKHH2 PACRG PDZRN3 SYNE1 KITLG MCTP1 AURKB SLC22A23 ZBTB20 METAP1D PRICKLE2 DNM3 PJA2 LHFPL6 DOK6 CADPS FGFR2 EPB41L4A TCF7L1 TMEM131L SLIT3 PALMD ZGRF1 MARCHF1 CLSTN2 CELSR1 EPB41L3 PARD3 SSTR2 GRIA4 GRIA1 ROBO2 EPN2 KIF20B PTPRK TAOK3 HMGN2 GADD45G ANO4 MAN1C1 PBX3 ANKS1B ADAMTS6 ACBD6 LPP PREX1 SOX6 IL7 MAML2 GUCY1A2 BAZ2B MCUR1 SDK1 HECW2 MOB3B ANO3 DNASE1 CHSY3 LPL SMOC1 LMO3 PLS3 PPP2R2B SLC24A2 SCD5 CDH4 ST6GALNAC3 APOLD1 EYS KNTC1 PDZD2 IQCM TDRD7 NBEA GREM2 PPP1R17 CEP126 BCL11A PLCE1 IQGAP2 CACNA1A PON2 LRP1B SEMA3A GALNT10 ROBO1 PITPNC1 NTNG1 GABRB2 MAST4 LEF1 MT-ND4 CACNA1D MPPED1 KIF18A FRMD4B SEMA3C CDC25C SLIT2 RAPGEF4 GALNTL6 WASF1 PHYHIPL VWC2 DOCK9 GRAMD1B SGK1 LRP4 CDH13 SOX11 SLC24A3 NLGN1 SULF1 NRN1 EFNA5 GPR137C BMPR1B KCTD16 SGCD KIAA0319 LINGO2 DNAH11 SMC4 FAM135B R3HDM1 CLU KAZN ZEB1 PRAG1 COL4A6 KIF26B HECW1 DNER LAMA1 KCNK2 PDE4B ZNF804B SEZ6 EIF1B STK32B ELAPOR1 PTCH2 PTPRM XKR4 AGBL4 PTPRR SATB2 CCDC171 PDE1A FANCD2 TMEM132D PLCH1 SYN2 CNTN4 SH3RF3 GLCCI1 PHLPP1 NDUFAF6 FKBP10 SYT16 EPHA6 HELLS PLEKHA5 CADM2 SLC26A7 MYRIP FBLN1 NLGN4Y ST8SIA1 POLQ KLF13 CACNB4 CHD5 CADM1 SEMA4D ADAMTS19 HMGCS1 CNTN1 ANK2 HS6ST3 NR3C2 SPOCK1 NOVA1 LDLRAD3 MYO16 KIAA1217 BRIP1 RFX4 IGSF21 GRM3 THSD7B ZNF704 EML1 TFDP2 MB21D2 TENM1 SLA TLE4 PCDH11Y ZBTB18 SLCO3A1 PDE8A THRB GABRB3 NWD2 LSAMP RASL10A GNAL SPC24 ZNF292 UNC5C SLC4A4 RYR3 PTPN4 DPP6 ADCY8 ACVR2A SLCO1C1 STK3 WDFY3 PAPPA2 GPR39 DLG2 ASIC2 CUX1 RND3 SCN9A CENPK CIT CADPS2 TMOD1 GPM6A CHD7 NEO1 FGF12 MT-CO1 NECAB1 ARHGAP20 GABRB1 CDH10 SPC25 RIPOR2 CELF2 ADAMTS3 ATRNL1 GRM5 DOP1B CELF4 SOX5 SPHKAP FRMPD4 CNTNAP3B ETV1 LRP8 MEF2C LUZP2 MAGI2 FBXW7 HIP1 FBXL17 EXOC4 UNC13C NKAIN3 ABLIM1 PRKD1 ARHGAP44 CDH11 RFC3 COL24A1 COL4A5 OSBPL10 MXD3 SVIL RAP1GDS1 RUNX1T1 SLAIN1 C21orf58 PCDH7 SYNE2 PAK3 FOXP1 NELL1 ACVR1 GRID2 NDST4 CDH9 KCNT2 KHDRBS3 ARX SEMA5B NELL2 DTL PLXDC2 ZNF385B ZEB2 CDK6 NRXN3 KAT2B CHST11 GLI3 DYNC1I1 NGEF PALM2AKAP2 IGFBPL1 NFIB ADGRV1 DGKB PRICKLE1 GRIP1 GRIN2B TOX SPIRE1 RIT2 FRMD5 HS3ST2 RORA MT-ND4L KCNQ5 LYPD6 VSTM2B HS6ST2 DLC1 PRKG1 GRIK1 ZFHX3 DPP10 ZNF367 DISP3 RGL1 ESR2 DPY19L3 NHSL1 MICAL2 RAPGEF5 SNCAIP MLLT3 PIK3R1 NCKAP5 LTBP1 CPNE4 DNA2 DSCAML1 GRIA2 GAD1 MAP3K1 PAX6 CCSER1 MGST1 SYNPR TSHR KIF24 KLHL1 TMTC1 RGS20 SOX2 ITPR1 TMEM108 MIS18BP1 KCNH8 SLC17A6 WWC1 LDLRAD4 BRINP3 ZNF608 CA10 HMGA2 SLIT1 TBR1 SERINC5 CPEB2 RTKN2 PTPRT SNTG2 SEMA5A SLCO5A1 SAMD5 CST3 GPC6 FANCI SGSM1 SLC1A3 RRM2 TPX2 GAD2 BRCA2 CRB1 TLK1 SRGAP1
Column: 41467_2025_60187_MOESM3_ESM.xlsx-Sheet1-gene

Paper: PMC12134216
